Gene lists read by software from the paper's tables and supplementary files (Rummagene). Names were converted to human gene symbols, whatever the organism studied; row order is not kept.

Genes (355): OR52E6, STK26, P2RX7, CHD5, PDLIM5, SET, OR11H4, GPAM, DAXX, AKAP8L, MAOA, SCNN1D, MAPK3, MAP4K3, GPR179, CXCL9, SENP2, HTR2A, PLCD3, RGS20, APOA1, C5, SYNJ1, TP73, GPSM1, COQ10B, THBD, EDN1, STK39, MBD1, NRG1, MRPL14, UCHL5, SLC39A12, RBM14, FAM161A, SIRT6, PRDX3, RDH8, VEGFD, MAZ, PRMT6, UBA52, ADM, CLN3, GJB3, FGF10, KITLG, ARHGAP33, SLC25A31, GPRASP3, NGF, IFNK, RPL28, DRD5, HNRNPU, CDK1, TESPA1, NKX6-1, PLK4, MAP3K9, SGCZ, ATP6V1H, XRCC6, SMARCAD1, NDUFA6, NPC2, INSR, DVL3, IFNGR2, PRKDC, DCTN5, ASPM, RUVBL1, CNOT8, FZD3, MAD2L1, MDM2, DNAJC14, CCNK, SLC6A9, TRIL, TMSB4X, LRP4, TNFRSF6B, LMNA, CAT, SHC1, RBFOX2, MYCN, PVR, PDXP, CNTD1, FAR1, MANBA, SLC6A4, MAGI2, PRICKLE1, TLE5, KL, RPSA, MTM1, GAPDHS, PSMA7, MCM10, PITX2, SEMA7A, DHFR, PRDM4, UGT2B17, TMEM165, PTGFRN, ACADS, TMED5, KIF2B, PPARGC1A, OR8A1, RET, ASAP3, FGD1, CTU1, BRAF, LDB3, CATSPER1, HRC, TACR2, PSEN1, ADORA1, GPS1, ALAD, HOXD10, MARK4, ABAT, HCN1, SIRT1, BCL2, KRT19, RAPGEF3, GATA3, SMUG1, ASB3, TEX14, TBC1D3B, PM20D1, IDO1, SYTL5, MRPS9, PRKCH, ATP2A1, POLR3GL, FGF19, SLC26A5, PMS2, MED20, ZNF280A, SOX17, GNL2, AQP10, ZNF280D, INSM1, MYH10, ADIPOQ, CAMK1, LAMA3, ZBTB17, ACP3, PRKCZ, AKT1S1, CLK2, UBC, CASP9, LOX, CASP3, HECTD3, DUOX2, ECE2, GIGYF2, ENPP2, RNF41, GLRA2, PYCARD, OR52R1, NDFIP2, AQP4, ZNF185, ITGA3, SH3TC2, PARK7, PRKRIP1, GPER1, CABP1, ATP1B1, SLC39A8, PDE6G, JAML, IFNLR1, OR6C1, PLK1, PIM1, ACHE, FUT7, DDX20, NLGN4X, FN1, KLHDC8A, KCNK16, PLA2R1, LACRT, SUPT16H, DPM1, CARD9, CD40, TRAF6, CYFIP1, SREBF1, BLM, SOCS7, ADORA2B, GSK3B, APC2, CDC20, AZU1, ZCCHC17, CBX4, RHOQ, TP63, DNAH9, STYX, AUTS2, PIAS3, PRKACA, SOX10, NOS1, SNX10, CALM3, AKAP9, MAVS, HMGCS2, BOK, RPS20, OSBP2, SLFN14, BIRC7, DEFB103A, CELSR1, CYP2F1, MSX2, GABRB2, MCRS1, FCRL5, PPP2R3C, CACNA1A, CYLC2, AXL, HES5, NOD1, RFLNA, SLC7A2, RPS6KB2, IL18, CAPN10, TICRR, CAMSAP1, CDH11, EIF4E3, BBS2, ANAPC5, UBE2I, FEM1B, DNAH7, DPM3, HSPA1A, SS18L1, HMGA1, CD6, SYNPO2L, TBC1D20, PHOX2B, MARF1, MYC, ANXA7, SRD5A3, HRAS, ACTN1, SNX9, MAB21L1, SNAPIN, TNNT3, PPM1F, PEAR1, PRIMPOL, SYT9, SERPINF1, ERBIN, TICAM1, PSMF1, BTC, RCC2, LTF, AATF, POU3F1, CHMP4A, ITGA2, KALRN, TBX21, HAND1, ZRANB3, MTUS2, PLXNA4, BSG, SELP, POU1F1, KLF12, TMPRSS4, HARS1, RAB9A, COG8, GUCY2F, PROC, CDKL5, KCTD13, CRYAB, SERPIND1, DOHH, PGK1, KCNE3, PEMT, JUN, PTGS1, NFE2L1, KCNA1, CUL7, SYN2, GLI2, RYR2, SLC39A9, RAP2A, POC1B, IFT20, CATSPER4, MT3, RPS10, ESD, DMPK, GINS1, CSGALNACT2, GNA14, IAPP, OR5M10, AURKA, OPHN1, CCDC15, ZNF117, TENM2, DCDC2
Column: pone.0200003.s006.txt--Unnamed_461

Genes (350): WDTC1, TLR4, RNF31, MAP2K6, QRFPR, NCBP1, CLASP2, PTGER3, CDC25A, INO80, RPL30, PPA2, IL1B, ITPR1, CHFR, JADE1, CREB3, LGALS1, CD9, PARP4, SCRIB, ALAS1, FXN, EEF2K, CD58, PRKD1, STS, SLC5A1, INPP5K, TSC2, RPRD1A, UTP25, COX6B1, NPAP1, TCAP, PRKACA, KNL1, RAB8B, PRSS16, IL17RD, BAK1, SMURF1, XAF1, DLX5, RAB11FIP2, FEN1, NEURL1, SPAG9, EYA1, MYLK2, ACVRL1, SYT2, CCNT2, MAP3K15, CHRNA5, UCHL1, SLC17A4, OPRD1, POR, CA2, CD36, ADIPOR1, COQ10B, GUF1, FMN1, TRIP10, ASL, NTRK2, GRIN1, RTN4RL2, MYO3B, ATG16L1, FAS, IFIH1, FUT8, VAV3, ATP2B1, GLI3, NFATC3, CHMP1B, ALX1, POLR3K, OR8K1, MAP4K2, NTRK3, PLOD2, OR10J4, UBE2D3, SNX3, SCIMP, KIF14, DISP1, NIPAL4, AHI1, IL13, SYT12, EPOR, PSMA5, PRMT1, HLA-DRB3, UQCRFS1, ACTN2, STMN3, ARK2C, DGCR8, GPR33, ARHGAP31, DLG4, MYOCD, FGF21, LRRC4, C3, UXT, SLC39A13, PDGFA, SEMA3E, HAPLN4, KIF1B, SLC32A1, PSD4, VANGL2, RTP4, ABLIM3, TDRD7, FGD2, EEF1A2, GGT7, F11R, ADM, ANXA13, DHCR24, APOA1, LAMTOR4, TTN, CYP27B1, DLG5, INHA, LILRB1, SERTAD2, H2BC1, TNF, FGF1, FOXE1, CEP57L1, BMPR2, GNG3, UBE3A, NR1H2, TRIOBP, ZNF622, PROS1, SPOP, STXBP1, DIPK2A, CHMP4B, HEXB, IRAK4, PTTG1, HOXD9, DNAJC10, OR52E8, KIF22, OGN, KCNAB2, CSF2, OR4N2, MMP3, PTPN22, CUL3, SLC7A5, CFAP65, FN1, PPP1R12A, C1R, PI4K2A, CPEB1, CDC25C, CASQ2, BEST4, MAP2K2, DGKD, MLYCD, PAWR, BTBD1, PSMD14, NTN4, KIR3DL1, NR4A3, GPAT2, JAK2, FOXC1, GAS6, EPB41L2, PAQR7, FOXP3, BAD, GSK3B, OR10H2, ECE2, C3AR1, EDN1, MEF2C, GABPB2, PLA2G1B, NRGN, MED10, P2RX7, KRT13, OVOL2, PRKACG, NLGN3, LONP1, RREB1, RPL24, ARHGAP21, ITGA1, LRRC4C, ZBTB1, MPP2, TPO, CCT4, SMAD2, MCM10, WNT5A, NRARP, ANKRD11, CARMIL2, NFASC, B4GALT1, FZD7, CDKN2D, HCLS1, CTNNBIP1, TBX19, SPPL2C, UCP1, KCNH4, H4C1, GCC2, ESPN, NLRP11, BLK, BEND6, CSDE1, BRSK2, OR5AK2, AGPAT1, DBNL, COPS5, DDX54, PF4V1, HDAC2, HMGB2, RXFP3, CETN2, RECQL5, PSMD1, CAPN3, OAZ3, VPS26B, SLC5A7, PDZD11, PAM, IL12B, FMR1, FLCN, RPL35, EPS15, PRKAR2A, OR2B2, SGK1, RIF1, HUS1, PNPO, ERRFI1, C10orf90, STX17, BDKRB1, KIF3C, FER, NUDT18, MIGA2, PIK3CB, SCRN2, TYMS, XPA, SLC15A4, TYK2, TGFB3, NUP50, IRF8, DBF4B, DUSP18, ONECUT2, PRKAG1, TRIM23, ILK, SLC2A4, ARRB2, SFN, TBC1D3H, KRT78, FAM13B, CACNB4, HOXD3, RCHY1, SNAP25, SCN9A, ASS1, RNF8, MAGEA2, RGS17, BRAF, DEFA1, LONP2, MC1R, AQP3, ANG, PROK2, ROBO3, FUNDC1, ZBTB17, PRKCE, CD59, SND1, DNAJB6, RAB13, SERPINE1, COQ3, DGKH, PRNP, RPS25, IFNA1, SEC24B, RAN, NGF, BCAP31, RNASEL, STOML2, DEUP1, CCNH, ELOVL6, NCK2, IL2RA, SEMA4D, NOX1, RNF20, GFM2, SNRNP40, CASP3
Column: pone.0200003.s006.txt--Unnamed_462

Genes (348): HDAC1, INPP5J, IGBP1, PSMA8, LCT, PPP3CA, BRPF3, LPAR1, APBA1, VLDLR, FBXW7, CEBPB, RAD54B, HRNR, SLC25A52, TRIM6, KRT1, DLX4, LYVE1, HINT1, ITM2C, PLPP2, FZD4, ATP13A1, OR8B3, ANXA5, INTS13, IL1RN, PTK2B, TSPAN2, SLC34A2, CNTN1, CDH1, RANBP2, E2F8, MEN1, VBP1, ATR, WDR97, AATF, POLR1G, BOD1L2, MPP3, FITM1, BHLHE41, DCC, BIRC2, MAP4K2, CRAT, LDB1, CASP8, CACNA1E, PLEKHA1, TBX20, LRP1, FGF9, TSHR, KRTAP5-3, GABRP, BMPR1B, CAP1, SLC25A10, SDC4, AHNAK, NOS1, FUT7, NPY2R, CEMIP, ERCC5, PAK2, TP53, PPP1R9B, PIK3R1, TOPORS, AURKC, NEDD4, SOX9, GRM2, CREB3, EGFR, OR5AL1, EIF4EBP1, MCCC1, HEXIM2, DRD2, COPB1, NUP50, CTSB, SNCB, DUSP7, KRAS, COL12A1, ADRA1A, NCKAP5L, BBS7, SLC26A5, UBE2C, TGFB1I1, ATP6V1B2, OR52R1, PYGM, SLC38A7, AKR1B10, MYOD1, FN1, VANGL2, DHCR24, PRR5, ANXA6, FOXD1, KCNH5, EPB41L3, TMOD1, DDIT3, ETV4, CCNC, CATSPER3, FEN1, FAM13B, PERP, IL17RA, UQCRH, OSBP2, SERPINF2, VRK3, TULP1, RBM22, SIX1, HFE, NUDC, SESN2, RNF113A, PLAGL2, SREBF2, GPR42, PMM1, CDC16, CEBPA, LBX1, EXOC3, CHI3L1, GRIN1, MED24, DUS2, TSSK3, NRP1, BID, PYGL, RB1, PADI4, PHB1, HHIP, FIZ1, TNF, TP63, APBB1, DBI, ZCCHC10, ESRRA, FKBP8, TNP1, RUNX2, GPC4, APOA1, MED13, MMP20, MMD2, EPHA7, ECT2, FGD2, FKBP1A, ELANE, MFN2, ADCY6, ATP5PB, PDE4D, HPSE, CTDP1, SFN, COMMD1, LILRB1, PDPN, CLN3, COPS5, OR51I1, MELTF, SMURF1, FEZ1, DAB1, FGF2, DAXX, SGSM1, GDF7, PLCB1, HACE1, FANCF, CC2D1B, PSME3, SOX10, BBC3, HLA-DRB1, AP2S1, OR52E4, DICER1, GBA1, PGRMC2, CDIP1, CCNH, JUN, WNT10B, EML1, LSM14A, TEK, NAT10, DDIT4, GNB5, B3GNT5, TAB3, OR11H6, WASHC2C, AMN, STRN4, PGS1, MDFI, FKBP1B, KCND1, HEY2, KIF3A, OXSM, BLOC1S6, GAB1, KIF7, CITED2, STARD7, CCND1, PAQR3, NLGN3, FAM50A, ADPRH, PDE4C, H2BC12L, ACAD8, ALG3, LRPPRC, PRSS2, POLR1B, TCEA2, KPNA4, YDJC, GPI, CCL19, NODAL, GNRHR, SSRP1, PDCD6IP, MAPK6, NCAN, CUX1, FBXO30, OR4K2, CDC5L, RAB8A, CDX2, GABRA5, HTR2B, SLCO4A1, SLC30A3, MT3, CLSPN, RPL14, SAMM50, NSD2, APOC2, MIIP, ITPR2, NUP93, CHRNA10, BEX3, P2RY12, SHANK3, RAB29, IFT81, DPY30, OR4S1, KDR, STX1B, ARL1, TMSB4Y, RPL23A, UBB, CUL2, IL26, VWF, OS9, ID1, SNCA, AGPS, ZBTB17, SHTN1, GLIS2, CSNK1G3, PTPN6, TNFRSF1B, NOSTRIN, CNOT9, RPL36, CD63, THRA, AK8, MUCL3, SLC9B2, CBFA2T3, MDM4, MAFB, HSD3B1, CDK7, ABCC8, MYO6, DCTN4, CCM2, PDGFC, XAB2, PLCZ1, SLC44A2, RPS10, SLC4A8, CD38, PSMD3, ANGPT4, RPS24, ADNP, RUFY3, FUOM, NKX3-1, PTPRK, LATS2, CRTAC1, AGRP, ATXN3L, SOCS3, LCE2C, MYRIP, RNF17, XDH, PCDH8, ABHD2, HERPUD1, SSH1
Column: pone.0200003.s006.txt--Unnamed_463

Genes (347): UBR5, SLCO1A2, USP13, LYN, SYT4, PECR, ATP6AP1, GRB2, ATP11B, PCDHB16, PRPS1, FECH, NPPA, PA2G4, BDNF, MAPK8IP3, NRXN2, RXRB, GLUD1, VWC2L, WFS1, MAP3K3, PIP4K2A, TNFRSF14, SFTPD, CCL19, PRKCG, SCG2, OR4K13, DOCK4, NODAL, CDC73, PHOX2A, MAP3K6, NQO1, ATP6V1B2, PPP1R12A, TRAPPC8, PTPN23, HOXC4, UCN, TRIB1, DPM2, C3AR1, TAS2R4, CDC42EP4, DDN, ID3, MSTN, THBS1, ACP6, LTB4R, SYP, ING2, ABL2, CYB5R1, APOBEC3C, SLC2A1, BEST1, SUN2, UBE2M, RIPK2, NOTCH3, TLR4, SYT9, CDK2, TMPRSS11F, DNAH5, NDUFA8, CHD6, MRGPRX3, DNM1L, ITPKA, KCNE1, PALM, UBR3, SWAP70, FAN1, GABRA3, OMG, OR6Y1, SEPHS1, CERS4, CHTOP, RNF145, OR56A3, HDGFL3, UBE2U, LGALS12, GNG10, ANP32B, A2M, SPINK5, PGF, RBM5, PLCG1, CD79B, BRCA2, PLCE1, MAPK14, UNC119, CNBD2, APBB1IP, MMP19, LHX3, TWF2, BRSK1, WNK1, ATP7A, MRPL42, GPAM, OSBPL8, CABYR, SLC17A6, NUB1, CNGB1, BRMS1L, SGK1, HDAC1, ZDHHC8, PKD1, WNT7A, CHRNA4, RDH13, SLC44A2, PRKAR2A, RGS20, RPL28, UNC13D, AIM2, IGF2, GPR183, AEBP2, ABCG8, MOS, SLC22A16, SOX13, RPS6KA4, NCOA2, NELL1, NCOA6, CSNK2B, DLG1, CALCRL, OR51F1, SLC9A1, CUL1, HTT, ORMDL2, IL7, ELANE, SLC13A5, ACSBG1, SIRT1, YIPF5, M1AP, TNFAIP3, NRXN3, MRTO4, WNT11, PAN3, RAB9B, GATA6, HLA-DQA2, FAAP100, PRKAB1, OXTR, ROBO1, PTH1R, DLX1, GABBR2, CBARP, WDR73, POU1F1, PLA2G3, PREX2, DVL2, SARM1, MTOR, HES7, GNA14, DCTN2, RPA3, TPM2, GTF2F1, PDGFA, RHOB, CYP51A1, ADCY5, RPL36AL, RAP2A, GDF10, KCNJ16, MYLK3, RYR2, MAP3K15, WDR83, CHD3, DEFB129, RABGAP1, TMEM59, CFL2, TESC, CTSH, RFX4, FOXB1, SCARB1, HELB, MRPS24, TCF20, MOGAT3, CASR, PRMT1, CSH1, GHRH, GHR, TMEM37, FRMD4A, SCNN1G, TUBB6, CIITA, DPM1, STRC, SNAPIN, REEP4, ODAD3, RPL30, CXCL5, MCU, SNAI1, RAB3A, ZCCHC3, ZP3, TP63, ANK3, HCCS, BAD, ASS1, BCAT2, PPARD, NFIB, ATP6V0D1, SNRNP70, SRP19, TNNT2, HERC5, BLM, KCNC1, ICOSLG, RRP9, NR0B2, KCNIP3, IL33R, FER, DIABLO, BNIP3L, HOXA2, COP1, ATP1B2, ZBTB4, SYCE3, TAF6L, SCEL, PRKD1, ALDH9A1, IFNA21, EGR2, PGM1, HLA-DRA, PSMD10, ARAF, SPG21, SMDT1, ACHE, GRM1, RBFA, PROK2, BIN3, ITPR1, UBR2, MRPL10, PPARA, PDE3A, GDE1, IFT27, HELLS, NOS1, RAD1, TEX2, EGF, MDM2, BBOF1, CENPO, HCK, NEIL1, IL17RA, PSMC1, IL16, SYT1, DEGS2, SKOR1, PRDM16, IFNA16, ACTB, VN1R5, RPS6KC1, CEP290, DUSP8, TREM1, CLASP1, CTH, HAS3, TACR3, CATSPERB, APOBEC3G, SHH, RPS4Y2, TAF12, CDK5RAP2, THY1, GLUD2, MYRIP, LMO4, SLC14A2, RASAL1, ARHGEF2, PYCARD, SKIL, NSD2, ZFYVE27, TMEM39A, SP1, CD40LG, ADA, TPGS1, PRR5L, ATG4A, ELMO2, CTBP1, MAP7, USF1, CDKL2, CD109, TESMIN, DST, PARP10, HOXB13
Column: pone.0200003.s006.txt--Unnamed_464

Genes (351): PRAMEF15, BMP6, SNX1, DENND4B, GAL3ST2, FAS, NUCKS1, EFNA4, PAGR1, PPFIA2, SLC11A2, NRK, CUBN, SFRP4, MFN2, ZNF622, HLCS, GPR143, CUL1, LGMN, SAP130, SNF8, CUX1, PDX1, EHD2, SORBS1, XRN1, CCNB1, GATA6, CHAT, U2AF2, CRCP, ESR1, ZNF205, INHBE, COX6C, NIF3L1, DDR1, PEX2, TXK, CXCL10, EIF2AK4, PDGFA, VAT1L, RPS27A, PIN1, WNT3A, SH3BGRL3, ACTG1, ARSA, ANAPC15, FFAR4, RAB43, PAQR3, TMED9, KCNIP4, CUL4A, PIGO, GALR2, ABCD4, VANGL2, WDR46, ATF1, PRKN, STK38, MMP16, TLR3, GRK2, PSMB3, RHOV, TAF2, RASA4B, BDNF, ZFP36L1, LSM4, CALR, TOP1MT, RAB14, SAMHD1, RTN4R, UCN2, IL15, H4C5, NTN1, RAB12, HAX1, AIP, PPEF2, GAL3ST1, RAB26, PPP3CB, MMP20, SLC25A31, PIWIL3, TBL1XR1, SUN2, CACNA1C, SLC2A6, CAPZB, EOMES, LRRC4B, SART1, SLF2, IFNE, ATP5PD, RUVBL2, CLEC6A, LIN7C, ITGB5, RACGAP1, H1-8, TLR7, CRMP1, PSME2, PRLR, RAB1A, GLUD1, OR2A1, SEMA6A, SNX17, NODAL, SOHLH1, DNAJA1, WNT1, FGB, BAP1, WHRN, GSTK1, SMPDL3B, DDX46, FGF20, OR4K13, BMP15, FABP3, CSF3, CBLL1, BTD, CCL19, DNAAF19, LGR4, LINGO3, TGFB1, HLA-DPB1, OR4K17, CPEB2, KNTC1, WDR81, TNFSF11, SLC36A1, STAT3, TLL2, PHF5A, KAT5, CD36, TMEM216, AKR1B1, PIGM, MDK, PATZ1, KIF2B, SLCO1C1, NSMAF, GHSR, TACC2, DLG1, DHH, KCNN3, CAPN1, MTAP, ACAD10, MMP13, SLC5A12, KIF17, SAXO1, SYCP1, RPS19, KRTAP12-1, PGRMC1, NAGS, ARFRP1, ARID5B, RELA, FKBP8, LGALS1, SLC30A7, ARRB2, TNF, DDX56, RNASEH2B, GARNL3, ZWILCH, SPINT4, ARL2BP, GANAB, DRD2, AGTR2, AARS1, APP, RFX6, BTRC, CEP63, NR4A1, TRIM6, XBP1, OR6C2, NCAM2, SIX2, GJA1, MT3, TWIST1, BARHL2, CDK9, C3, DAPK2, SLC35H1, SLC52A2, PCDH18, HELB, KYNU, HNRNPD, PTDSS1, DAB2IP, DCD, OR10A6, SRGAP2C, SPO11, NEIL3, CTBP2, GLE1, IRAK3, BTBD17, LGALS8, MED1, PTGER4, XRCC6, MIB1, IL4R, VAMP8, PRDX5, CIDEB, ZGLP1, YKT6, DHPS, CTSV, OR2T33, RANBP9, SPINK8, BSN, CLCN7, ACE, AP1G2, VDAC2, SRSF12, NR1H4, PSMB1, FYN, KIF15, NUCLEOLIN, MYBPC3, CDKN1B, UBC, SGK1, ZFHX3, ARHGEF9, TBATA, SOD1, SDC1, IKBKE, BUB3, HINFP, NDUFA13, LIG1, SLC28A2, ERBB3, PPP1R27, GBP1, PDE5A, KPNB1, FZD3, DRD1, MYO1A, STRBP, RASIP1, MAPK1, STRN4, RAB11FIP2, TAS2R19, ALOX5, SYP, RAP1GAP2, TRIP11, LGALS3BP, CAMK2D, CHERP, CALM1, AFG3L2, UGT2A3, SOCS2, ADRA1A, NCMAP, RPS6KA2, TNFRSF11B, BST2, SYNCRIP, TNFAIP2, OR5B2, CACNB3, CSK, C1QTNF1, USH1C, SLC25A37, CHPF2, HOXA11, HACE1, GPR146, CUZD1, ATP6V0E2, NDE1, FANCC, ESCO2, RCC2, CTSO, ARPC1B, SRC, NUPR1, ALKBH5, PPP1R1C, CACNG2, KRT222, IL12RB1, UXS1, HAUS4, MAPK11, HSP90AB1, CNTNAP2, FGA, NPL, ITPR3, ANO2, THRSP, SPICE1, TFAP2D, GNAS, PTEN, CREBBP, PRC1, FGF7, DNASE1L1, NLGN1, CHMP1A, DOT1L
Column: pone.0200003.s006.txt--Unnamed_465

Genes (352): DYNLL1, FAM3D, HEATR1, OVOL2, DPF2, PGC, TGFBR2, SLC26A6, GTF2H1, TAP2, ASS1, PARD3, GPR149, CSF1, XCL1, OR2G6, PFKL, CLDN7, AMER3, MRPL15, PROP1, WDR1, SLC26A11, TMEM240, TESPA1, SSTR4, DLG2, FOXN4, KCNMA1, SH3GL2, RADIL, SLIT1, KCNB1, CYP3A43, DNAH12, FGB, RAB2B, FBXW7, BCAN, CR1, KCNAB1, LRP6, NUDT9, CNOT1, LGALS3, SLC25A4, LPIN1, ATP6V1H, GUCA1A, DUS2, SYT16, SMARCD1, GPI, HMGB1, LRRTM3, PSIP1, CERS2, EFEMP1, COBL, SLC22A4, PPARD, SSH3, OR9Q2, MAS1, PRKCI, CCNB1, ADNP, KIF5B, IFNK, BCL11B, KCNQ1, UBB, RFC1, SIRPG, MAPRE1, POLE, CDK5R1, PIK3CD, KRT8, PEA15, SLIT2, SPTLC2, EPC2, DLD, CCR1, CENPC, CYFIP1, CACNA1D, TRPV6, UNC5B, PTPRJ, ATP6AP1, GPR183, ACE, RGS3, ABI1, TADA1, NRBP1, CLCN7, STX7, GPR6, IL10, ZNF460, OR4C3, TWSG1, PAFAH1B1, PIP4K2A, JAKMIP2, YWHAH, GAS2L1, CPSF6, PRSS21, CPEB3, NME1, NRXN1, RIT1, BSG, NOD1, NISCH, KPNB1, NDEL1, SPTY2D1, ONECUT2, TAB1, NEUROG1, SLC9A1, TAOK3, PTER, SCFD1, CXCL11, GLRA3, BPNT2, SYVN1, RPS10, FOXA2, SLC23A2, IRAK1, DCAF13, ARRB2, TRO, NAMPT, CHERP, RPL28, KCNG3, METAP1, SLA, STXBP5, MCM10, CAPN3, GNAI3, SLC27A4, ZWINT, AGXT2, GLP2R, SHROOM2, PITX2, CDK2, SLC25A20, LRRC7, TERF2IP, DVL3, ATP2B4, NR2E1, PLA2G4A, MIF, TMF1, OR1L6, RAB28, MZF1, SLC35B2, TDRD6, PBK, CTTN, BHLHA15, CEPT1, PCSK7, CDK4, GCFC2, ACADVL, TLR8, RABEP2, DACT1, ACR, PTRH1, CCL11, RPLP2, PPP1R10, NKAP, HBB, HEXA, GCNT4, FURIN, RPL7, CKMT1B, RIPPLY1, WNT4, DAD1, PLAT, RASSF2, CSF1R, NOX4, GRM6, TMEM175, TRIM63, EPHA4, LRRC8C, CIB1, METRNL, IGF1, WASHC5, TMEM38A, BEST3, DENND4B, RTN4, FYN, FGD4, ZBED1, SCARB1, KLF2, ATG7, CYP4B1, SERP1, DOLPP1, BAP1, ROS1, FGF16, VPS4A, KISS1, SPAST, CHST3, STX2, CTDSP2, KLK9, SLC22A5, JAG1, LIMK1, SIRT6, TIRAP, IRS1, CRTAM, NGDN, METAP2, CCL2, MYH9, GSTP1, SCT, KNG1, AP4E1, LRP4, AMBP, CXCL5, CTSZ, HIP1, LRP12, PSMB6, TGFBR1, LIPA, SLC34A2, B3GNT9, ELP3, SPCS3, OR4X1, ESD, CDC37L1, ZDHHC9, TMCO1, MCM4, GLRA1, ATP8A1, CARTPT, TMEM102, COL3A1, MYOD1, TCEA2, RPL26, MYH8, PDGFRA, ANGPT1, PTPN2, SIX6, MAP4, CLRN1, ALPL, KDM5A, BAX, CTSD, TRPS1, HERC5, PRKCH, CRIPTO, HIF1A, CYP17A1, BNIP2, BMAL2, CNR1, HFE, IL3, DCP2, USP3, ESR1, TIMP2, JUN, LRGUK, VPS4B, ABCD4, SF1, ITGA3, IFI16, RC3H1, CDC42, SETD2, STING1, PUF60, RET, DNAAF2, CKAP2, PADI4, ECSIT, CDC20, SCN1A, AXIN1, DMBX1, PTPN14, PTCHD1, TBC1D20, KIAA0586, NR1I3, CAV1, SUPT4H1, OR4N5, BAIAP2, APP, SCAF11, CRH, LLGL2, LPXN, PKD2, MYH6, WNT5A, CDK5, GTSE1, PDE7B, C2CD5, DNAH6, SLC4A8, LCA5, COQ8B, OBSCN, KIZ, YWHAE, UBA6, NRG1
Column: pone.0200003.s006.txt--Unnamed_466

Genes (347): MBD3, PFN4, ECE1, ETFDH, CDK1, REXO2, SLC38A4, PRKD1, CYP1B1, RETREG1, PIK3R2, KCNJ16, LINGO1, TRPV4, SMAD3, FLRT2, POLE, ROCK2, GLIS2, SYT17, FANCL, SNRPC, AQP2, EDNRA, KIF6, IL6, RHOU, FDXR, SIPA1L1, RAB11A, SULF2, LTBP1, CDC42, IQGAP3, DGKK, PIK3R1, ACSM4, GALNT11, ITGA2, TAC1, DDHD2, DST, HTR3D, MAPK14, NPBWR2, FHL2, IFT81, OXGR1, GHRL, AGER, OR2S2, FBH1, POFUT3, BAHCC1, CCZ1, ACVR2A, HLA-E, YY2, FBXO31, ENC1, DACH1, UCN, ANAPC2, CTSB, EHD1, F2, TEKT2, TBC1D15, RNF112, SEMA5A, SLC51A, HNRNPM, DHFR2, WDR46, SEMA3A, TNFAIP3, SLC20A2, ITGA1, PRKCZ, MSH5, GREM1, SEMA4A, CNR1, MAPT, AIRE, BCAN, ANKRD2, TNFSF10, FGF13, SEC16B, PARP3, LAMTOR5, PER1, RYR3, EIF2AK2, CACNA1G, CASP8, PIK3R6, F2R, CELF1, SLC25A19, EFNB2, CSH1, TECR, OPN1LW, PAK2, SCFD1, SMN1, BMPR2, MRPL19, GPER1, AHI1, CRB2, CEBPG, CAV3, SERPINB9, CABYR, TPX2, ZNF518A, ANTXR2, MYC, CHCHD10, LEF1, GATA3, RNASE4, FOS, ANKLE2, APOE, CHRM1, PSMD8, PRMT1, FKBP1A, SH3KBP1, OR11G2, ATP6V1F, PRLH, NRXN1, RPL17, GOPC, P2RX6, MMP3, DUSP9, TLR3, MIGA1, VTI1A, NUSAP1, INSIG1, TRIP12, VAV3, UBR2, RNF34, DVL1, TK2, AANAT, PRKACA, CERS4, CDK17, TRIM32, USP30, AKT1, WDPCP, VPS4B, H4C13, SOD1, MYO6, FYN, DDX3X, CPAP, APBB2, NETO1, TRAPPC2, STARD13, COPB2, ATXN10, CALCA, RASSF1, MACROH2A1, ROCK1, EIF2AK1, BTBD9, PDE6A, CDC14C, EDN1, GRK7, AMIGO2, TRIM25, COX10, ASTL, ITGA3, FNIP1, BCAS2, EPS8, U2AF1, NEURL2, LAG3, TRPM4, KLF4, RPS4Y2, SAMHD1, MED1, DKKL1, PLAGL2, SOX8, MAST3, NLRP12, FADS1, SPSB2, NCK1, CFLAR, UCP3, TBX2, TLR8, RASGRP1, COBL, DBNL, SLC19A1, PWP2, SELENOK, GPR183, OR5D13, DHRS4, PCDHGA6, AVP, STRA6, KCNV2, TCF15, HLA-DRB3, PIN1, CIAO3, C6, MT3, CALB2, OGT, IL12RB1, GCHFR, KDM6A, LCN2, SAXO6, ZIC2, OR4F6, MECR, SLC4A7, PGAP2, MRM1, PDX1, IRF4, RARRES2, LRRK2, CLCN6, TRIM16, GSTM2, APCS, SOBP, PSMA3, NFKBIL1, OR1E2, NDRG4, SBDS, ZNF649, HES5, GINS4, GDF5, DRD1, HSPA1B, ROBO1, PNLIP, LAMB1, APBB1, TERT, PAICS, SLC25A47, SNRNP27, CD4, EDNRB, SUPV3L1, RFC4, CHMP7, ADAM17, PAX1, ITGB3BP, CCNH, STK25, ARFGEF2, CREB3, TUBA1C, GAS6, COL4A1, GABRG2, LCE1A, CHD3, CXADR, WAPL, SCIMP, SLC27A1, CSF3, TXK, CLTC, CLOCK, TRAPPC11, GIT2, SLC25A30, SRI, ZFP28, IGF2BP3, COX6A1, TLE1, PRDX4, HIF1A, TNRC6B, REP15, SCN3A, RALBP1, TREM1, SLC30A8, BIN3, MDM4, GATA2, SERPINF1, GATA6, ASRGL1, WNT3, RORA, RO60, CCDC88A, ITIH4, ACVR1, NKX2-2, LRP5, OR2V2, ACP2, TBC1D5, FOXA3, APOO, CHM, EPO, TTC5, GNAS, TMF1, H2AC12, PDXK, RPL27, MARCKS, OR52L1, GSK3B, BMAL1, TCF7L2, SOCS3
Column: pone.0200003.s006.txt--Unnamed_467

Genes (341): CHMP4A, F2RL1, VCAN, SMAD2, MEIOB, SLC25A51, PCK1, HAL, MRPL27, CCNO, UQCRC1, NRP2, KCNN4, CAND1, SRC, CLASP1, FGA, PPP1R16A, CNOT1, CDK5RAP3, TENM1, ALKBH2, NDUFA12, EFNA1, CORO2A, GHRH, TRIB1, HOMER1, ITGA5, ANAPC11, UBE2V2, ADAMTS4, ANGPT1, DEFB126, SLC16A8, ZBTB16, DVL3, ATP6V1F, SERPINF1, CDC27, LYN, TIA1, HS6ST3, DUSP22, PIM2, ABCC11, ENOX2, GSTM1, GSN, PTRH1, G6PC1, ATP2B4, PKN3, GXYLT1, MYBBP1A, SLC75A1, SNX14, POLR1G, ABCC2, APBA2, NGFR, NR1D1, KAT5, MRPS24, PSMD4, AXIN1, MBL2, ATP8A1, KIT, TET3, CA13, AP1S1, GFI1B, AASS, CASP10, PTPN6, ISG20L2, MMP16, AGER, HESX1, PGK2, FBLN1, TIMM9, IQGAP1, LAMA2, ICA1, SSX2IP, B9D1, PPARG, ATP11B, KRAS, ODAM, SMAD4, ZPR1, MYH9, STX4, TRIM13, CD27, APBA3, MYL12B, RBBP8, PSG6, SLC15A5, ASH1L, SEMA5A, ACOT7, OR9K2, NDUFB7, ORAI1, HMGB2, CEP290, TFAP2B, CDC42BPA, RPL3L, FH, IGF1, TNF, TWIST1, PDCD11, SULT1C4, USP3, KCND1, CYBA, TSC1, GALNT4, TPBG, RPS14, HRG, DGCR8, CREBBP, PRAMEF8, GJA3, PINK1, SLC17A7, TRIP6, SYTL4, ATP5IF1, HLA-DQB2, CYB5R1, MIPEP, KDM6B, RIPK1, STK24, IL5, PAN2, KCNH5, TMEM214, NFATC4, CXCL2, CNTNAP1, REEP2, KIF26A, PLA2G4B, RCC2, TRIM23, IFNGR1, RBFOX3, POLR3G, TGFA, ZNF384, ZMYND10, ITGB1, TBC1D25, PMAIP1, RANBP2, ATP7A, INPP5F, AP2S1, AKT1, SOAT1, PITX3, MAPK12, PDCD1, IL1B, RPL23A, RIMS2, FYB1, MARCKS, ECT2, FGF23, AKAP8, FXYD2, FLNC, NUCB1, BUB1, ARHGAP21, CCDC141, H4C2, PDE2A, CUL3, RASL11A, LCMT1, GPAT4, ADD1, JMJD6, CD63, CLSPN, CIRBP, PIGP, CRB1, MAPK10, RASA1, PLCB1, TRIM11, THOC2, COX7A2, MED1, LCE1D, SMO, GCG, CYP26B1, BTK, TMF1, NTMT1, BRCA1, PLCG1, ACTR3, CTSL, CCL21, NODAL, CDYL, S100A13, FABP6, CHIT1, RASGRF1, RAB43, SP9, OR5AU1, IL4R, HPS1, EVC2, OR3A1, NR6A1, ALG10, AVP, PSMB2, DEFB103B, PTK6, ZAP70, VAV1, HSPA8, DEFB135, UBE2K, ATP5F1B, FAP, ATP2A1, XPC, ZMYM5, PDGFRB, STK4, LRP6, STRADB, EGFL7, PGP, ABCC5, IGSF8, ENG, PSEN1, GALNTL5, PPARD, TWF1, POU3F2, PXT1, ARHGEF40, CASQ2, ETV3L, WIPF2, EIF5A, C3, KATNA1, SUMO1, FGF13, GNL1, MUC1, ATP1A1, PRKAR1B, OR5D16, MYO1E, CDK10, OR5M1, ACTB, BFAR, ST6GAL2, THY1, ALDH1A2, TGFBR2, GSTP1, GOLGA2, LMO2, RTN4R, CTNND1, TMEM203, ELL3, LIF, HAUS8, ABCA3, BEX3, ATP5F1A, SERPINB12, GRM6, CDK1, GRM1, IGF2R, PTGER4, RSPH4A, OR2T1, CCN2, GNPTAB, TLR7, CIMAP2, CLTCL1, YWHAH, GRIN2D, TERB2, PCGF2, SELE, AP3B1, MRPS18C, HADH, RPS18, KIDINS220, CDK15, SACK1D, ZNF148, MAP1LC3B2, ARHGDIA, DES, DAZ2, FZD5, PSMC2, SCX, CDON, MICAL1, BMAL1, OPN5, CNGA2, SPARC, SEC16B, HNF4A, SORL1, ASCL2
Column: pone.0200003.s006.txt--Unnamed_468

Genes (350): HSPA8, MYH11, KLRF2, ENDOG, GP1BA, NUP62, MRPL49, TYRO3, CHST14, RHOQ, BMP10, FOXJ1, CREB3L1, CETP, SLC45A1, IFITM3, FASLG, ANAPC5, MAPK1, NINJ1, INSR, OVOL1, FKBP1B, ESR2, MAP3K14, SGSM1, BTRC, CCDC8, SLC4A2, EEF1E1, ARL3, KDM4A, RRM2, TRAPPC4, UBE2L3, MTDH, AKT1, CLOCK, TREML1, TFAP4, GTF2F1, ARPC5L, SPPL2B, ESR1, MPV17L2, KCNA7, TSC1, UBE4B, ITSN1, CABP1, EYA2, RPS19, VIRMA, SYT3, RNF144B, RAB29, S100G, ERG, C8B, ALDH5A1, LMO4, ATP5MF, NMB, DIPK2A, SNAI1, PIK3R3, FEZ2, RPE, SLC5A7, RXRA, UQCR11, SMAD3, CDK2, KREMEN2, JPH1, STAT6, EDN2, ENTPD2, ADRM1, SRC, OR52A1, SYN3, NDUFC1, MRPS30, MBNL1, HTRA2, NCKAP1, GABRG1, OTULIN, WDR36, ZP3, CD4, ATG12, RYR3, PRG3, CUL1, RBMX2, ELMOD2, TUBA3E, CALR, TCF12, STK16, FCGR3B, MPC1, NOTCH4, FAU, SMARCA2, DLC1, CFP, NKAIN3, LRRN1, LEF1, HMBOX1, FOSB, FIGNL1, B3GALNT2, RAB31, CEBPB, OR5W2, AKAP8L, DNAJC3, MGARP, ALG2, HSPA1A, SDC4, ZRANB3, FOXA1, VDR, JPH3, JUP, MAPK13, TBC1D10A, DHRS12, CAPN12, RPRD2, SNTB2, MBP, THBD, PAK5, CATSPER4, OR8D2, PDHX, VAV2, DDX39A, DRD2, TRPC6, DNAH11, CAP2, MEF2C, CIB2, NDN, CHMP2A, CYP21A2, MFN2, DDX17, DLX2, CAV1, PRKCE, RELB, ADH7, EPGN, TBC1D17, MAST2, WASF2, MAGI2, OR2V1, CAVIN2, CDC42, RPL11, IL32, PPP1R9B, MARK2, EDN1, ARHGAP32, PLPP3, NRARP, CALM1, DUSP7, SMPD2, COX7C, CLASP2, CASP1, TRAT1, RHO, MAPK3, TOMM20L, ALDH3A1, CHRNB4, EDA, GUCY1A2, ARCN1, HNRNPK, MT3, YOD1, NOG, VEGFB, CD27, CCL18, CELSR1, MTSS1, RFTN2, WRN, MAPK8IP3, ROPN1L, RBM26, PHC2, AIF1, POLB, ZNF385C, AVPR2, STAT5A, CAPS, DDB2, IRF5, TBXAS1, CYP26B1, HMMR, VAMP2, ST3GAL6, MYOCD, AFG3L2, POLR2K, CCNE1, LILRB2, AKT2, CRIPT, HAUS7, SORBS1, CDX1, SRP19, CDK5R2, TCAF1, NDUFB1, IFT140, EFNA3, GMFB, U2AF2, ENG, ID3, SP100, SLC9A1, CDK7, SMURF2, PDE2A, CDK5, POM121, TGFB2, NR1H4, ATL1, ZNF513, TBC1D2B, PKDCC, CRYM, PLXNA3, SLC18A2, GGT5, GRM3, WDR73, UBQLN2, TRAPPC2, SYT14, PTPN11, APOBEC3G, ALOX12B, GJA1, AKAP5, H3C3, CXCL12, IRAK3, CCT8, SASS6, PSME1, MUL1, ATP1B2, LINGO1, NLRP3, POLR3D, HEYL, MMGT1, COX11, GHRHR, RGPD2, GPC3, NR1D1, SNX18, CCL3, G6PC1, PRR5L, CPT1A, PARP3, MYH2, UHRF2, GP9, XRCC3, SIRT7, TAC1, SETD3, SIX3, ADAM15, TMEM59, STK3, GRIN1, NKX2-5, DTYMK, UPF1, SMYD3, RAD51C, IFT122, GOPC, PATL1, RAB2A, TRIM23, SRSF5, GPM6A, PPP1R13B, SMAD4, DDX6, SOCS4, TACR2, GABBR2, FBXW11, CLEC5A, PAX6, OR4M2, S100A8, CCDC9B, UGT1A5, GFM2, FOXP2, CNOT2, PPP1R15A, DPP6, PLAA, USP25, CLDN11, OR51F1, MACF1, ACSBG1, TIMM17B, CYP2E1, BRAP, MTCH2, INTS4, STKLD1, PAM, PPARGC1A, SLC4A10, AGMO, LIPC, MTOR
Column: pone.0200003.s006.txt--Unnamed_469

Genes (347): TTL, DAZ3, C1QC, NDUFAF5, CHAT, VDAC3, PRKD2, PIK3C3, PAX6, CST8, CACNA1C, FAM20B, CPNE5, RNF125, NR4A2, DNAJC2, NLGN1, RPS16, ZNF12, INCA1, CAMK2D, CALCA, H3C7, NOL3, ZBTB17, GLI2, ANKRD27, ANAPC7, ERCC2, PIK3R3, IGF1, TERF1, POLR3C, HIPK3, CCNQ, SMYD3, RAD21, ANO6, SLC6A19, ATRAID, ATP1B1, CPT2, TYW3, CCL14, ZP3, CSF1R, CPN1, MICOS10, CTNNB1, ZFYVE26, IKBKG, F8, PRKCA, PLCG1, LIMS2, CTBP2, NDRG1, GGT6, ISG20, SMPD3, BCL6, OR4F6, SYT4, GLYCTK, PSMB9, SCYL2, TGFB3, DNAJA1, KLRK1, ARHGEF5, KCTD12, GNB2, ADCY10, BMP2, DPY19L1, BATF, CCT8, DMPK, DNAJB1, OR8H2, KIF11, GAD2, NAA10, EPM2AIP1, EIF1B, MITD1, IRAK1, TBC1D3H, SLC9B2, LPIN3, CERT1, KRT19, CAST, PTPRJ, NPY5R, ABHD14B, PRDM9, ESR1, TLR3, TRAPPC4, AMOTL1, ADORA1, CD2AP, MCHR1, NDUFA7, TIGIT, EFNA1, CREB1, PPIB, CHRNA4, OR4Q2, BTBD3, TFAP2A, GTPBP1, CAMK2A, GADD45B, RAPGEF3, CDK5, ATP11A, PTGER2, MAGEA2, SVIP, CYP26C1, VRK2, KIFC1, NME1, BBS7, SHC1, DYNLL1, U2AF1, IL10RA, GSR, OR5M11, LYN, TTBK1, ELANE, RNF112, TTK, MEIS1, CAV1, KCTD2, MAP3K7, VDAC1, ECRG4, GJA8, CAP1, CRISP3, SLC2A12, KLC3, MAD1L1, HMGA2, TCIRG1, FLNA, STX1A, TARDBP, CHMP3, ATR, HARS1, VPS11, HES1, RGS8, NKX6-1, NF1, IL4R, FRMD7, AHI1, TRIM34, ACIN1, SSTR2, EIF2AK2, MRPS25, MSRB2, ATP6V1E2, VPS33B, PAF1, PSMC1, MNS1, KPNB1, SCG3, S100A8, IL36G, MEF2C, KCNMB2, UPK1A, ABL2, GSK3B, MGLL, INS, RPS14, MYLIP, SLC26A9, DOK7, SYT9, IL20RA, MAGI3, ARAP3, ARK2C, FRS3, SERPINF2, SRPX2, SETD7, CLDN10, JARID2, LEPR, BIN3, OR52E4, SLC38A3, PDX1, ADCYAP1, IL2RB, NCMAP, CNOT11, SIRT6, CDK1, CBX8, ADRA1B, KIF3C, VEGFC, CTCFL, SURF1, IL23A, IFNLR1, CAMK2G, SEH1L, PIF1, SPANXA2, TNF, CORIN, PRKCZ, OOEP, TMEM184A, ADRB2, PRPH, FBXL2, GFPT1, C5AR1, SGSM3, PLRG1, SGCB, MCRS1, KRT4, MRPS11, SPATA7, EEF1A1, ENC1, GCK, ISX, EIF3M, PPP3CB, PSMB1, CLEC2A, SLITRK5, MYH9, P2RY1, GPR27, CALM1, SYK, PIK3CG, INPP5K, PAX2, SEC24C, MME, UGT1A6, TRIM62, FN1, IQCF1, LAMP2, SLC9A8, FHL3, HLA-C, TLN1, NOD1, POT1, JTB, RNASE11, MYOG, DDIT3, HLX, TRPV4, PAM16, PLAU, RPL4, SLC27A4, PADI6, EDNRB, BSPRY, WNT5A, UBE2K, PDGFRA, LEP, BAZ1B, PSMC5, NCOR1, CUX1, DYNLT1, NSG1, SLC25A12, ACTR2, SDC3, IRF6, MIF, PEX6, ADAR, SMAD2, NFKBIA, IFT172, LIG4, BCAP31, BLOC1S4, DSP, PRKD1, AP2B1, FSHB, NCSTN, POM121, LEF1, CACNA1G, PHOX2A, UFL1, OR10H1, UGCG, CXCR4, ADNP, PSME2, PYCARD, USP31, PCDHB8, SEMA4B, CSNK1A1L, ALOXE3, BMI1, PAX8, MAP10, SLC4A2, BMP1, SLC9A6, POLR3H, SRRT, FGF20, PREX1, C2, RARG, FOXH1, NBEAL2, GCLM, ODAD1, TRRAP
Column: pone.0200003.s006.txt--Unnamed_470

Genes (343): HNRNPA2B1, NRF1, DNM1L, ACTN2, DDT, SELENOS, SLC12A9, ITGB1, AMT, LOC102724197, OR52H1, OMG, KMT5A, ASIC3, LOXL3, SLC25A25, IFT20, MRPS31, BAAT, SEC61A1, VEGFD, CACNG3, SNPH, CEP350, TEAD4, TPD52L2, ATG12, NKX3-1, IPO5, SNAP47, NMS, MTNR1B, H1-4, DEFB107B, NUDT16, TRIM52, BIRC3, NPM1, NEURL1B, ITGB1BP1, CRNN, ZPR1, CFAP20, ERLIN2, TCF7L2, PTGER4, NDUFA7, ZBTB16, TLN1, GDF3, RASA1, HJURP, LIMS2, ATP6AP2, HSD17B4, TFEC, MAPK14, PTGDR2, VIPAS39, MMP19, CTHRC1, SLBP, CDX2, HMX1, COL17A1, KCNJ5, EPHA4, MDM2, UROS, RFC2, MPHOSPH10, INO80C, EZR, KLHL12, NUDT3, ATP6V0B, TMSB4X, TLR3, SYT4, PDE4B, INPP5B, GRM1, BCLAF1, SOCS1, DCHS1, ORC1, REST, FZD5, TIMP2, MTREX, MACROD2, NDUFAF6, STAT5B, HECW2, KDR, ARX, SLC35B4, LIPT2, PMAIP1, DERL2, SEMA3G, TTC8, PSMC5, OCA2, SAMD4A, PLSCR1, PRND, TRAF6, PSMF1, LAMTOR2, PLTP, PARL, RAET1E, RGS20, LPIN1, SLC17A5, CIB1, GRM6, CCL4L2, SLC4A9, MEF2A, FLRT3, XPR1, LIMS1, RAB3A, CD99, TMF1, UCMA, CDKN2D, ADIPOQ, UBXN1, POFUT4, FMNL2, ITGA6, STAT3, RAB3D, ASPH, TOM1L1, PNPT1, NCKAP1, SELENON, NDUFA12, PPM1F, NME1, CHRNA9, GUCA2A, LRFN2, EFNA5, RARA, DNM2, SMARCC2, CST3, FANCI, IDNK, SIL1, BMP7, TTLL5, TIMP3, DTX1, CAB39, ID2, BMP2, PCDH8, ERP29, HYDIN, TMC8, CDK1, CCL11, NELFCD, PTAFR, TBP, ARHGAP15, ARL8B, USH1G, SAA4, GTF2H3, LDLR, MFN2, PUM2, PSMA7, KIT, KCNE1, RGMB, WDR97, SERPINB10, SCMH1, PHKG1, CERS1, BATF3, ATP6V1E1, CXADR, HBEGF, ST6GALNAC5, HERC5, PTN, EIF2AK2, CNNM4, RGS10, FFAR4, STXBP3, SYK, CGRRF1, DNAH5, FFAR2, CNOT1, PAK1, FYN, IQGAP2, CHRNA4, WDR81, KIAA0586, TMC2, FBLN1, NDUFS8, OR4F15, ADCYAP1, PIKFYVE, DAZ1, ABCB8, TCP1, MAP3K14, MUC20, ANGPT1, PRKCA, LMOD1, RSPH9, AXIN1, SPAG16, NTRK1, FOXD1, XIAP, TOP3A, OAS1, GPER1, TAS1R2, MAP2K4, SLC15A3, PIK3R4, MMGT1, INHBB, FCGR3A, ARRB2, IFITM1, ZBTB1, COL1A2, NRG2, P2RX5, KCNV1, TUBB3, C1QBP, APEX1, OR8H3, CD81, SOCS5, PRKACA, SLC25A2, CSNK1D, SLC6A3, FRAS1, EPO, PEX11B, HERC4, CYBB, SYTL5, SNRK, SPANXA1, RHOT2, PSMB2, FGF23, SLC16A8, TNFRSF1A, AHCYL2, DDIT3, MAP4K1, FOXJ1, RPS26, RNF138, GNGT1, ARF1, GCN1, DYDC2, MGAT5B, F2, RPLP2, AFDN, KIF13A, P2RX4, SPTBN5, IGF1, P2RX7, MORF4L1, SCN1B, RARB, NUDT11, ARRB1, PSEN1, MKKS, ESPN, DRC1, TNFRSF17, NF1, SPN, CALM3, CDK2, OR51G1, SLIT3, CACNA1A, PRELID1, SPAG8, LRP6, FBXL15, CC2D2A, DAGLA, INSR, MRPS23, KCNK3, PHLDA1, EIF3A, EP300, TMEM115, SLC1A4, TAF7, RAB11FIP5, PTPN11, LRRC8A, TNFRSF1B, CLDN15, NPAS2, MICALL2, OR51A7, SHOC2, ECHS1, SMC2, RMP64, CDK16, NUDT1, NCOR2, PKD1, PARP1, FGF10, BCL2L11, EPHB1, OR10G4
Column: pone.0200003.s006.txt--Unnamed_471

Paper: PMC6049916 (part 102 of 145)
